Paper: PMC2954126
Gene lists read by software from the paper's tables and supplementary files (Rummagene). Names were converted to human gene symbols, whatever the organism studied; row order is not kept.

Column: v1.xml-Table_1-PROTEIN
Genes (111): ABI1, ABI2, ACR, APBB1, ATM, ATR, BCR, BIN1, BRCA1, BTK, CABLES1, CABLES2, CASP9, CAV1, CBL, CD19, CDON, CPSF6, CREB1, CRK, CRKL, CTNND1, DAB1, DDB1, DENND2B, DOK1, DOK2, DOK3, EGFR, ENAH, EPHB2, ERBB2, ERCC6, ESR1, EVL, GPX1, GRB2, GRIN2D, HCLS1, HDAC4, INPPL1, JAK1, JAK2, JUN, LASP1, LRRN2, MAP3K1, MAP4K1, MAP4K5, MAPT, MDM2, MDM4, MSH5, MUC1, MUSK, NCK1, NCK2, NEDD9, NFKBIA, NTRK1, PAK2, PDE4D, PDGFRB, PIK3R1, PLCG1, PLSCR1, PLXNA1, POLR2A, PRDX1, PRKDC, PSMA7, PSTPIP1, PTK2B, PTPN6, PXN, RAD51, RAD52, RAD9A, RAN, RAPH1, RB1, RFX1, RIN1, SH3BP1, SH3BP2, SHC1, SHD, SHE, SIVA1, SLC9A2, SORBS1, SORBS2, SORBS3, SOS1, TERT, TLN2, TMEM131, TOPBP1, TP53, TP73, TREX1, TUB, VASP, VAV1, WAS, WASF2, WRN, YLPM1, YTHDC1, ZAP70, ZDHHC16

Column: v1.xml-Table_1-ALIASES
Genes (50): ABI1, ABI2, ACR, ARHGAP24, CABLES2, CBL, CDON, CREB1, DENND2B, DOK3, EGFR, ENAH, EPHB2, ESR1, EVL, GRB2, GRIN2D, HDAC4, INPPL1, JAK1, JAK2, LASP1, MAP3K1, MAP4K1, MDM4, NCK1, PAK2, PDE4D, PDGFRB, PLSCR1, PRKDC, PSTPIP1, PXN, RAD51, RAD9A, RAN, RAPH1, RB1, SIVA1, SLC9A2, SORBS3, TMEM131, TOPBP1, VAV1, WAS, WASF2, WRN, YLPM1, YTHDC1, ZDHHC16

Column: v1.xml-Table_2-PROTEIN
Genes (107): ABI1, ABL1, ABL2, ANXA1, APBB1, APP, BCAR1, BCR, BTK, CABLES1, CASP9, CAT, CAV1, CBL, CD19, CDK5, CHRNB1, CRK, CRKL, CTNNB1, CTNND1, DBN1, DDB1, DDB2, DNM2, DOK1, EGFR, ENAH, ENO1, EPHB2, ERCC3, ERCC6, ESR1, GPX1, GRB2, HCLS1, HSPA1A, INPPL1, IRS1, JAK2, JUN, LASP1, LGALS3, MAP3K1, MAPT, MDM2, MDM4, MSH5, MUC1, MYH10, NCK1, NCOA3, NEDD9, NFKBIA, NFKBIB, OGDH, PAK2, PDGFRB, PIK3AP1, PLCG1, PLSCR1, POLR2A, PRKCD, PRKD1, PRKDC, PSMA7, PSTPIP1, PTPN11, PTPN6, PXN, RACK1, RAD51, RAD52, RAD9A, RAN, RAPGEF1, RAPH1, RB1, RIN1, ROBO1, SHC1, SHD, SHE, SIVA1, SORBS2, SOS1, STAT1, STAT3, STAT5A, STAT5B, STAT6, STXBP1, SYNJ2, TERT, TOP1, TP73, TRIP10, TUB, TUBA4A, TUBB, WASF2, WASF3, WASL, WRN, YAP1, YTHDC1, ZDHHC16
